Paper: PMC5390115 (part 25 of 38)
Source: Rummagene, which extracts columns of genes from supplementary tables. Genes are given as human symbols even where the study used another organism, and not in the table's order.

Column: mmc5.xlsx-Both_ECs-Unnamed_1
Genes (352): ABCA3, ABI3, ACE, ACKR3, ADAM15, ADAMTS4, ADAMTS9, ADCY4, ADGRF5, ADGRG1, ADGRL4, ADORA2A, AFAP1L1, AFDN, AGFG2, ANGPT2, ANXA3, APLN, APLNR, ARAP3, ARHGAP18, ARHGAP25, ARHGAP27, ARHGAP31, ARHGAP4, ARHGDIB, ARHGEF15, ARHGEF26, ARRB1, ASB9, ATP11A, B4GALT5, BCL2, BCL6B, BNC1, C2CD4B, CACNG8, CALCRL, CALM1, CARD8, CASP12, CBX2, CCDC85A, CCDC88C, CCM2L, CCRL2, CD200, CD34, CD40, CD93, CDH5, CDK17, CDYL2, CEMIP2, CHST1, CLDN5, CLDN7, CLEC14A, CLEC1A, CPNE5, CPNE8, CPXM2, CRACDL, CRIP2, CRISPLD1, CSF2RB, CXCR4, CYP1A1, DAPK1, DENND11, DENND3, DEPP1, DGKD, DIPK1B, DIPK2B, DLL4, DMTN, DOCK4, DOCK8, DOCK9, DOK3, DRC11, DYNLT5, DYSF, ECSCR, EFNA1, EFR3B, EGFL7, EHD4, ELMO1, EMCN, EPB41L4A, EPHB1, EPOR, ERC2, ERG, ESAM, ESM1, ETS1, EXOC3L1, EXOC3L2, F11R, F2RL3, FAM124A, FAM124B, FAM219A, FAM241A, FAM78A, FERMT3, FES, FGD5, FIGNL2, FLI1, FLT1, FLT4, FMNL3, FOXO1, FRMD4B, FUT1, FZD4, GATA2, GATA3, GCNT2, GDPD5, GFOD1, GIMAP1, GIMAP1-GIMAP5, GIMAP4, GIMAP6, GIMAP8, GMFG, GPIHBP1, GPR143, GPR4, GPRC5B, GRAP, GRB10, GRPEL2, GSTM1, GSTT1, HCLS1, HECW2, HHEX, HID1, HLX, HOPX, HSPA12B, HSPG2, HTRA3, ICA1, ICAM2, IL27RA, IL32, IL3RA, INPP5D, IQCJ-SCHIP1, ITGA6, ITPKB, IVNS1ABP, JAG2, KANK3, KCNC4, KCNJ2, KDR, KIAA0040, KIAA1671, KIF19, KIF26A, KLF2, KLHL6, KLK6, LAPTM5, LBH, LDB2, LDLRAD2, LIMCH1, LIMK2, LIMS3, LLGL2, LMO2, LMTK1, LRRC70, LRRC8B, LXN, LYL1, LYN, LYVE1, MANSC1, MAP3K11, MCAM, MECOM, MEGF6, MFNG, MGAT4A, MGST2, MMP1, MMRN2, MPZL2, MTARC1, MYCN, MYCT1, MYO1E, MYO5C, MYZAP, N4BP3, NBEAL2, NEDD9, NOD1, NOS3, NOTCH4, NOVA2, NOX4, NPDC1, NPR1, NR5A2, NRARP, NRROS, OAS3, OIT3, OSBPL10, PALD1, PCDH1, PCDH10, PCDH12, PCDH17, PDE2A, PDE4B, PDE4D, PDGFB, PECAM1, PGF, PIK3C2B, PIK3CG, PKD1L1, PKN3, PLCB2, PLCG2, PLD1, PLEKHG1, PLEKHG5, PLVAP, PLXNA2, PLXND1, PNP, PODXL, PPM1F, PPP1R13B, PPP1R16B, PREX2, PRKCH, PRMT2IP, PROCR, PRR29, PTP4A3, PTPRB, PTPRE, RAMP2, RAPGEF1, RAPGEF2, RAPGEF3, RAPGEF5, RASAL3, RASGRP3, RASIP1, RASSF2, RELT, RGCC, RGS5, RHOJ, RHPN1, RNASE1, RNF144B, RNF19A, ROBO4, RORA, RPS6KA2, S1PR1, SAMSN1, SCARF1, SCHIP1, SEC14L1, SEMA3F, SEMA6B, SH2D3C, SH3BP5, SH3TC1, SHANK3, SHE, SHROOM4, SIRPB2, SLC12A2, SLC2A6, SMAD1, SMN2, SNRK, SOX13, SOX17, SOX18, SOX7, SP6, SPNS2, SPTA1, SPTBN5, ST3GAL6, ST6GALNAC3, ST8SIA4, STAB1, STK32B, STX11, STXBP2, SULF2, SVIP, SYBU, SYNGR2, TAL1, TBC1D3C, TBC1D4, TDRD10, TECPR1, TEK, THSD1, TIE1, TIPE1, TLE2, TM4SF18, TMEFF1, TMEM163, TMEM255B, TNFRSF11A, TNFRSF25, TNFRSF4, TNFSF10, TSPAN15, TSPAN18, TTC13, UBE2J1, USHBP1, USP31, VASH1, VEPH1, VIP, VSIG2, VWF, WSCD1, ZCCHC2, ZDHHC14, ZNF185, ZNF366, ZNF467, ZNF710, ZNF792, ZSWIM4

Column: mmc5.xlsx-Both_ECs-Unnamed_2
Genes (573): ABCA13, ABCC3, ABCC4, ACOX2, ACTA1, ACTC1, ACTG2, ACTN3, ADAM33, ADAMTS12, ADAMTS14, ADAMTS15, ADAMTS2, ADAMTSL4, ADGRB2, AGTR1, AK5, AKR1C1, AKR1C2, ALDH1L2, ALDH3B1, ALPK2, ANGPT1, ANKH, ANKRD35, APOBEC3G, APOE, AREG, ARHGAP22, ARHGEF25, ARNT2, ARPP21, ARRDC4, ARSI, ASS1, ATP1A2, ATRNL1, BAIAP2L1, BDKRB1, BDKRB2, BDNF, BEND6, BHLHE41, BICC1, BMPR1A, BRSK1, C14orf132, C1QL1, C1QTNF1, C1QTNF7, C1R, C1S, C2, C7, CA12, CACNA1A, CACNA1H, CACNA1S, CADPS, CAMK1G, CAMK2A, CASQ2, CCDC102B, CCDC68, CCDC8, CCN4, CD248, CD4, CD44, CDC50B, CDH15, CDH6, CEBPB, CEMIP, CHI3L1, CHPF, CHRD, CHRNA1, CHRND, CHRNG, CKM, CLCA2, CLDN11, CLEC3B, CLMP, CLSTN2, CMBL, CMKLR1, COL14A1, COL16A1, COL19A1, COL1A1, COL1A2, COL26A1, COL3A1, COL5A3, COL6A1, COL6A2, COL6A3, COL7A1, COPZ2, COX7A1, COXFA4L2, CPE, CPED1, CPNE7, CPS1, CPZ, CRABP1, CRABP2, CRISPLD2, CSDC2, CSPG4, CST1, CTSK, CXCL12, CYB5R2, CYBRD1, CYGB, CYP1B1, CYP3A7, CYS1, DAAM2, DACT1, DACT3, DCBLD2, DCN, DDR1, DDX43, DEPDC7, DES, DIRAS1, DLG3, DNAI3, DNM1, DTX3, DUSP2, EBF2, ECM2, EDNRA, EFHD1, EFS, EGFR, EGR1, ELFN2, ELOVL4, EMILIN1, ENOX1, EPB41L4B, EPS8, EREG, ERRFI1, ESPNL, ETV1, EYA4, F10, F13A1, FAH, FAIM2, FAM110B, FAM131B, FAM13A, FAM13C, FAM167A, FAM180A, FAM20C, FAP, FAT1, FBLN1, FBLN2, FBXO32, FGF1, FGF2, FGF5, FGF7, FIBCD1, FLVCR2, FMOD, FNDC5, FOXC2, FOXD1, FOXF1, FOXF2, FOXL1, FOXQ1, FRZB, FST, FZD1, FZD2, FZD7, G0S2, GABRA2, GADD45B, GAL, GAL3ST4, GALNT5, GAREM1, GAS7, GBP3, GDF5, GDNF, GEM, GFPT2, GGT1, GJB2, GLI1, GLI2, GLIS1, GLT8D2, GPC1, GPM6B, GPNMB, GPRASP1, GREM1, GRIA4, GSTM2, GSTM5, GXYLT2, H2AC6, HAS2, HCN2, HECW1, HEYL, HGF, HRC, HS3ST3A1, HSPB6, HSPB7, ICAM5, IFI30, IFI44L, IFITM1, IFITM10, IGDCC4, IGF2, IGFBP5, IGFBP6, IGFN1, IL11, IL1R1, INSC, IP6K3, IRS2, IRX3, ISLR, ITGA7, ITGBL1, JAKMIP2, JAM2, KAZALD1, KCNE4, KCNK2, KCNMA1, KIAA1614, KIAA1755, KLHL41, KLRC3, KLRK1, KREMEN1, KY, LAMA1, LAMA2, LAMB3, LARP6, LCNL1, LEF1, LGALS3, LGALS3BP, LIF, LMOD1, LOC728392, LOXL1, LOXL3, LOXL4, LPAR1, LRFN5, LRIG1, LRP1, LRRC17, LRRN3, LRRN4CL, LSAMP, LSP1, LUM, LY6E, LYNX1, LZTS1, MAB21L2, MAGED4B, MAMDC2, MAP1A, MAPK10, MAPK15, MEGF10, MEOX2, MFAP4, MGAT3, MLPH, MMP11, MMP3, MOXD1, MRGPRF, MSC, MT1A, MT1E, MT1G, MT1X, MT2A, MUSTN1, MXRA5, MXRA8, MYBPH, MYH3, MYH8, MYL1, MYL11, MYL9, MYO18B, MYOCD, MYOD1, MYOG, MYOM1, NBL1, NEB, NECAB3, NEFM, NHS, NPTX1, NR1D1, NR1H3, NR2F1, NTN1, NTRK3, NUPR1, NXPH4, OLFM2, OLFML1, OLFML2A, OLFML2B, OLFML3, OSR1, OSR2, P2RX6, PABPC1L, PADI2, PAG1, PAK1, PALLD, PALM2AKAP2, PAMR1, PAPLN, PAPPA, PAQR5, PARD6G, PCBP3, PCDH18, PCDHGA5, PCDHGC5, PCNX2, PCOLCE, PDE5A, PDGFC, PDGFRA, PDGFRB, PDZRN3, PER3, PIANP, PID1, PIK3R2, PKDCC, PKNOX2, PLA2R1, PLAAT4, PLAC9, PLCE1, PLCH2, PLEKHA4, PLPPR4, PLTP, PLXDC1, PMM1, POSTN, PPARG, PPFIBP2, PPL, PPP1R14A, PPP1R1B, PPP1R3C, PRDM8, PRG4, PRICKLE2, PRPH2, PRR16, PRRX1, PRSS12, PSD, PSD4, PTGDR2, PTGDS, PTGER2, PTGES, PTGFR, PTN, PTPN13, PTPN3, PXYLP1, PYGM, QPRT, RAB27B, RAB3IL1, RANBP3L, RASL10B, RASL12, RDH10, REEP2, RET, RGS17, RGS4, RIPOR3, RNF112, RNF212, ROR2, RRAD, RUNX1, RUNX2, RYR1, S1PR3, SCG2, SCG5, SDC1, SDC2, SDK1, SECTM1, SEMA3A, SEMA3B, SEMA3C, SEMA5A, SEPTIN4, SERPINA3, SERPINE2, SERPINF1, SFRP2, SGCA, SGCD, SHD, SHOX2, SIDT1, SIX1, SIX2, SIX4, SLC16A12, SLC16A6, SLC1A3, SLC30A10, SLC38A4, SLC4A3, SLC6A1, SLC6A13, SLC6A15, SLC6A9, SLC7A14, SLC7A8, SLITRK2, SLITRK6, SMAD7, SMARCD3, SMIM3, SMYD1, SNAP25, SNED1, SNTA1, SOD3, SORCS2, SOX9, SPEG, SPIRE2, SPON2, SPTLC3, SRGAP3, SSC5D, SSPN, ST6GALNAC2, STAC3, STAMBPL1, STC2, STEAP3, STMN3, STRA6, STX1B, SUGCT, SUSD2, SVEP1, SYNDIG1, SYNPO2, SYPL2, SYT7, SYTL2, SYTL5, TAGLN, TBX2, TBX4, TBX5, TCEA3, TCF7, TEF, TENM4, TENT5A, TFAP2C, TGFB2, TGFB3, TGFBI, THBS2, TIMP1, TIMP4, TLR2, TMEFF2, TMEM100, TMEM108, TMEM119, TMEM132D, TMEM198, TMEM200B, TMEM8B, TMT1A, TMTC1, TNC, TNFAIP6, TNFRSF11B, TNFRSF19, TNNC1, TNNC2, TNNI1, TNNI2, TNNT1, TNNT2, TNNT3, TPBG, TPCN1, TREM1, TRHDE, TRIB2, TRIM55, TRIM62, TRNP1, TRPA1, TRPC4, TSPYL5, TUB, TWIST1, TXNIP, UCN2, VASH2, VASN, VAT1L, VCAN, VDR, VEGFA, VSIG10L, VSTM4, VWA1, WFDC1, WFIKKN2, WNT16, WNT5A, WNT5B, ZCCHC24, ZFHX4, ZIC1, ZIC2, ZIC4, ZNF385A, ZNF454, ZP1

Column: mmc5.xlsx-Both_ECs-Unnamed_4
Genes (26): ACTN3, ADAM15, BCL2, CD34, CD4, CD44, CD93, CDH15, CDH5, CDH6, CLCA2, CLDN11, CLDN5, CLDN7, CLSTN2, COL14A1, COL16A1, COL19A1, COL3A1, COL5A3, COL6A1, COL6A2, COL6A3, COL7A1, CPXM2, EMCN

Column: mmc5.xlsx-Both_ECs-Unnamed_5
Genes (25): ADGRG1, CXCL12, DCBLD2, DDR1, ECM2, EFS, EGFR, EMILIN1, ESAM, F11R, FAT1, FERMT3, GPNMB, HSPG2, ICAM2, ICAM5, IL32, ISLR, ITGA6, ITGA7, ITGBL1, JAM2, LAMA1, LAMA2, LAMB3

Column: mmc5.xlsx-Both_ECs-Unnamed_6
Genes (25): AFDN, LEF1, LGALS3BP, LSAMP, LYVE1, MCAM, MEGF10, MFAP4, MPZL2, MYBPH, NEDD9, PCDH1, PCDH10, PCDH12, PCDH18, PCDHGA5, PCDHGC5, POSTN, PRPH2, RET, ROR2, SDK1, SEMA5A, SNED1, SOX9

Column: mmc5.xlsx-Both_ECs-Unnamed_7
Genes (19): CCN4, PCDH17, PECAM1, PKD1L1, S1PR1, SCARF1, SPON2, SSPN, STAB1, SVEP1, TEK, TGFBI, THBS2, TMEM8B, TNC, TNFAIP6, TPBG, VCAN, VWF

Column: mmc5.xlsx-Both_ECs-Unnamed_8
Genes (16): ACE, ANGPT1, ANGPT2, APOE, ARHGAP22, CD44, CDH5, COL1A1, COL1A2, COL3A1, CSPG4, CXCL12, CXCR4, DLL4, ECSCR, EGFL7

Column: mmc5.xlsx-Both_ECs-Unnamed_9
Genes (16): EDNRA, EMCN, EREG, FGF1, FGF2, FLT1, FOXC2, FOXF1, FOXO1, ITGA7, KDR, LMO2, MEOX2, MYO1E, MYOCD, NOS3

Column: mmc5.xlsx-Both_ECs-Unnamed_10
Genes (16): NOTCH4, PGF, PLXDC1, PLXND1, PRRX1, ROBO4, S1PR1, SCG2, SEMA3C, SEMA5A, SMAD7, SOX17, SOX18, TBX4, TGFB2, VEGFA

Column: mmc3.xlsx-DE_Lists_Exp_1-H1-ECs_H1-EC1_vs_H1_ES_cells
Caption: al., 2002, Huang et al., 2008 categories relevant to endothelial phenotypes (Figure 1H and **Table S2**)  Table S2. Differential Gene Expression for H1-ECs, HUVECs, and Pericytes Compared with H1 ESCs, Related to Figures 1 and 2
Genes (847): A2M, ABCA3, ABCA4, ABCG2, ABI3, ABLIM3, ACE, ACKR3, ACP5, ACSL5, ACSS2, ACTA2, ACVRL1, ADAM12, ADAM15, ADAMTS18, ADAMTS4, ADAMTS9, ADAMTSL1, ADCY4, ADGRA2, ADGRF5, ADGRG1, ADGRG6, ADGRL4, ADORA2A, AFAP1L1, AGER, AGFG2, AHNAK, AHNAK2, AHR, AHRR, ANGPT2, ANKRD1, ANKRD33, ANPEP, ANTXR2, ANXA1, ANXA2, ANXA2R, APBA1, APLN, APLNR, APOB, APOL3, APOLD1, AQP1, ARHGAP18, ARHGAP24, ARHGAP25, ARHGAP29, ARHGAP31, ARHGDIB, ARHGEF15, ARHGEF17, ARHGEF28, ARHGEF3, ARHGEF37, ARID5B, ARL2BP, ARRB1, ARSA, ATF7, ATG16L2, ATG4A, ATOSB, ATP2B4, ATXN1, BAALC, BAG3, BAHCC1, BCAR3, BCHE, BCL6, BCL6B, BCORL1, BGN, BHLHE40, BMP1, BMP4, BMP6, BMPR2, BNC1, BTBD19, BTG2, BTN3A2, C11orf96, C1QTNF6, C22orf23, C2CD2L, C2CD4B, CA2, CACNA1C, CACNA2D4, CACNB3, CALCRL, CALHM5, CAMTA2, CAPN11, CAPN2, CARD6, CARD8, CASP4, CASP7, CAV1, CAV2, CAVIN1, CAVIN2, CAVIN3, CCDC102B, CCDC68, CCDC81, CCDC92, CCDC9B, CCL2, CCR10, CCRL2, CD109, CD22, CD274, CD34, CD44, CD59, CD68, CD82, CD93, CD99, CDH13, CDH5, CDK17, CDK19, CDKN1A, CDKN2A, CDKN2B, CDYL2, CEACAM21, CEP112, CETP, CHST1, CIDEA, CLDN5, CLEC11A, CLEC14A, CLEC1A, CLEC2B, CLMB, CNRIP1, CNTNAP1, CNTNAP3B, COL13A1, COL15A1, COL25A1, COL3A1, COL4A1, COL4A2, COL5A1, COL8A1, COLEC10, COLEC12, COMMD3, CORO2B, CORO6, CPEB2, CPED1, CPM, CPNE5, CPNE8, CPPED1, CPXM2, CREG2, CRIM1, CRIP2, CRYL1, CSF2RB, CSGALNACT1, CTHRC1, CTNND1, CTSB, CUBN, CXCL8, CXCR4, CYP1A1, CYRIA, DAB2, DACH1, DCBLD1, DCHS1, DDX60L, DENND3, DEPP1, DIPK1B, DIPK2B, DISC1, DKK1, DLC1, DLL4, DMTN, DOCK10, DOCK4, DOCK6, DOCK9, DPYD, DRAM1, DRP2, DUSP18, DUSP4, DYRK4, DYSF, EBF1, ECE1, ECM1, ECSCR, EDN1, EFCAB14, EFEMP1, EFEMP2, EFNA1, EFNB2, EGFL7, EGFLAM, EHD2, EIF3CL, ELF1, ELF4, ELK3, ELOVL1, EMCN, EMP1, EMP3, ENDOD1, ENG, EPAS1, ERAP2, ERG, ESAM, ESM1, ETS1, EVA1A, EVA1C, EXOC3L1, EXOC6, F2R, F2RL2, F2RL3, FABP4, FAM107B, FAM110D, FAM114A1, FAM124B, FAM219A, FAM241A, FAM43A, FAM78A, FAM89A, FAS, FAT4, FBRS, FBXL17, FBXL2, FBXL7, FCER1G, FCGRT, FCN3, FERMT3, FES, FGD5, FILIP1, FILIP1L, FKBP9, FLI1, FLNC, FLRT2, FLT1, FLT4, FOSL1, FOSL2, FOXC1, FOXF1, FOXL1, FRMD3, FRMD4B, FSBP, FURIN, FZD1, FZD4, G0S2, GAB2, GAB3, GAS2L1, GASK1B, GATA2, GATA3, GATA4, GBP2, GDF15, GDPD5, GIMAP1, GIMAP1-GIMAP5, GIMAP2, GIMAP4, GIMAP5, GIMAP6, GIMAP8, GIPC3, GJA4, GJA5, GLCE, GMFG, GNG11, GNS, GPR162, GPR4, GPR85, GPRIN3, GPSM3, GRAMD1C, GRAP, GREB1L, GRIA1, GRK5, GSTM3, HAPLN1, HBEGF, HCLS1, HECA, HECW2, HEG1, HES4, HEY1, HGSNAT, HHEX, HIVEP3, HLA-E, HLX, HOPX, HOXB2, HOXB3, HOXB4, HOXB5, HOXB6, HOXB7, HOXB8, HOXB9, HPCAL1, HPGD, HS3ST1, HSD17B2, HSPG2, HTRA3, HYI, ICAM2, IDUA, IER3, IER5L, IFI16, IGF2, IGFBP1, IGFBP3, IGFBP5, IGFBP7, IKBIP, IL16, IL17D, IL1A, IL31RA, IL32, IL33R, IL3RA, IL6ST, INKA1, INPP1, INPP5D, INSYN2B, IRAK2, IRF2, ITGA1, ITGA11, ITGA2, ITGA3, ITGA5, ITGA8, ITGA9, ITPKB, ITPRID2, ITPRIPL2, ITSN2, JAG2, JAK1, JAK2, JAM3, JCAD, JOSD2, JPH2, JUN, JUNB, KANK3, KAT2B, KCNA6, KCNAB1, KCNF1, KCNJ15, KCNJ2, KCNJ5, KCNK3, KCTD12, KDM6B, KDR, KIAA1549L, KIF19, KIFAP3, KIFC3, KISS1, KITLG, KL, KLF2, KLF3, KLF6, KLHL6, KRT80, LAMA4, LAMB1, LAMB3, LAPTM5, LCP2, LDB2, LDLRAD2, LGALS1, LHX6, LIFR, LIMCH1, LIMS3, LIPG, LIX1L, LMNA, LMO2, LNPEP, LPAR6, LPCAT2, LPIN1, LPL, LRATD1, LRRC32, LRRC70, LRRC8C, LRRN4, LTBP2, LXN, LY6K, LYL1, LYST, LYVE1, MAFB, MAFF, MAMLD1, MAN1C1, MAP3K11, MAP3K3, MAPK11, MAPKBP1, MARCHF4, MAST4, MBNL1, MBNL2, MCAM, ME1, ME3, MECOM, MEF2C, MEIS1, MEIS2, MFNG, MGLL, MICAL2, MICALL2, MLKL, MLLT6, MMP1, MMP14, MMRN1, MMRN2, MOB3A, MPP4, MRC1, MSRB3, MSX1, MTSS1, MTUS1, MVP, MYCT1, MYEOV, MYO7A, MYOF, MYOZ2, MYZAP, NAA30, NABP1, NAV3, NBEAL2, NBL1, NBPF10, NBPF14, NBPF15, NBPF9, NDRG1, NEDD4, NFIB, NHERF2, NID1, NID2, NKX2-5, NLRC3, NLRP1, NMI, NNMT, NOL4L, NOS3, NOSTRIN, NOTCH1, NOTCH4, NOX4, NPAS2, NPDC1, NPR1, NPR3, NR2F2, NRG1, NRGN, NRN1, NRP1, NRP2, NRROS, NT5E, NTSR1, NUAK1, NUCB2, OAF, OAS3, OIT3, OPTN, OSGIN1, OSMR, PAG1, PALM, PALM2AKAP2, PALMD, PARVA, PCDH12, PCDH17, PCDHGA10, PCDHGB6, PCDHGB7, PCDHGC3, PCGF5, PDE3A, PDE4D, PDE8A, PDGFB, PDZD2, PEAR1, PECAM1, PGF, PHC2, PHLDA1, PHLDA2, PIEZO1, PIEZO2, PIK3CG, PITPNM2, PITPNM3, PITX2, PLAGL1, PLCB2, PLCL1, PLD1, PLEC, PLEK2, PLEKHG1, PLK2, PLP2, PLVAP, PLXNA2, PLXNA3, PLXNB3, PLXND1, PMP22, POLR3GL, POPDC1, POU2F2, PPFIBP1, PPM1F, PPP1R18, PPP1R9B, PRDM1, PREX1, PRKCE, PRKCH, PRND, PROCR, PROS1, PRR29, PRR5L, PRRX1, PRSS23, PRTG, PTCHD4, PTGR3, PTPRB, PTPRE, PTPRM, PTX3, PXDC1, QPCT, RAB32, RAC2, RAI1, RALB, RALGDS, RAPGEF5, RAPH1, RASGRP3, RASIP1, RASSF2, RBM24, RBMS2, RBMS3, RCSD1, RFTN2, RFX8, RGCC, RGL1, RGPD6, RGS10, RGS20, RGS3, RGS4, RGS5, RHOB, RHOBTB3, RHOG, RHOJ, RIN2, RIN3, RIPOR1, RNASE1, RNF144A, RNF149, RNF152, RNF19A, RNPEPL1, ROBO4, RP1L1, RPS6KA3, RUNX1, RUSC2, S100A16, S100A3, S100A4, S100A6, S1PR1, SAMD9, SAMSN1, SASH1, SAT1, SCARF1, SCHIP1, SEC14L1, SEC16B, SELE, SELENOP, SELL, SEMA3G, SEMA6B, SERF1A, SERPINB8, SERPINE1, SETBP1, SETD7, SFXN3, SGIP1, SGK3, SH2D3C, SH3BP5, SH3RF3, SH3TC1, SHANK3, SHC2, SHE, SIAE, SIL1, SIPA1L2, SLC12A2, SLC16A13, SLC16A3, SLC1A4, SLC40A1, SLC45A4, SLC46A3, SLITRK4, SMAD6, SMIM29, SMPD1, SMTN, SNCAIP, SNRK, SOAT1, SORBS2, SOX17, SOX18, SOX5, SOX7, SP140L, SP6, SPACDR, SPATA18, SPNS2, SPOCD1, SPRED3, SPTBN5, SQOR, SRGN, SRPX, SRPX2, SSH2, ST3GAL1, ST3GAL5, ST8SIA4, STAB1, STARD13, STARD8, STC1, STEAP1, STEAP1B, STIM1, STING1, STXBP5, SUCNR1, SUFU, SULF2, SUSD1, SUSD6, SYNE1, SYNE3, SYNM, SYNPO, SYTL3, SYTL4, TACC1, TAL1, TAMALIN, TANC1, TANK, TBC1D9, TBX18, TBX3, TBXA2R, TCIRG1, TDRD10, TECPR1, TFAP2A, TFEC, TFPI, TFPI2, TGFB1, TGFB1I1, TGFBR2, TGFBR3, TGM2, TGM3, THBD, THBS1, THBS3, THSD1, THSD7A, TICAM1, TIE1, TIMP3, TINAGL1, TIPE1, TLN1, TLR4, TLR6, TM4SF1, TM4SF18, TMC8, TMED7-TICAM2, TMEM204, TMEM217, TMEM255B, TMEM50B, TMEM88, TNFAIP1, TNFRSF10C, TNFRSF14, TNFRSF1B, TNFRSF6B, TNFSF10, TNFSF15, TNFSF4, TNS2, TOM1L2, TOX2, TP53I11, TP53INP1, TP53INP2, TRADD, TRIM34, TRIM38, TRIM47, TRIM8, TRPV2, TSHZ1, TSPAN15, TSPAN18, TSPO, TUBB6, TXNIP, TYK2, UACA, UBA7, UNC5C, VAMP5, VASH1, VAV3, VIM, VSIG2, VSIR, VWF, WIPF1, WIPI1, WLS, WNK4, WWTR1, XPNPEP2, YPEL2, ZCCHC2, ZDHHC21, ZEB1, ZEB2, ZFPM2, ZNF185, ZNF366, ZNF436, ZNF467, ZNF518B, ZNF521, ZNF703

Column: mmc3.xlsx-DE_Lists_Exp_1-Unnamed_3
Genes (1298): A2ML1, AARD, AASS, ACAP1, ACOXL, ACSBG1, ACTA1, ACTC1, ACTL6B, ACTN2, ACTN3, ADAD2, ADAM11, ADAMTS15, ADAMTS16, ADAMTS19, ADAMTS2, ADAMTS20, ADAMTS8, ADCY1, ADCY2, ADCY5, ADCY8, ADD2, ADGRB1, ADGRF3, ADGRG2, ADGRG5, ADGRL1, ADGRV1, ADM, ADM2, ADORA1, ADRA2B, ADRA2C, ADSS1, AFP, AIF1, AIF1L, AJAP1, AK4, ALKAL2, ALOX5, ALPL, AMBP, AMPH, ANK3, ANKRD18A, ANKRD24, ANKRD34B, ANKRD35, ANO1, ANO9, ANOS1, AP1M2, AP3B2, APCDD1L, APOC1, APOE, AQP5, ARAP2, ARFGEF3, ARHGAP44, ARHGAP8, ARHGAP9, ARHGEF19, ARHGEF25, ARHGEF35, ARHGEF4, ARHGEF5, ARK2C, ARMH4, ARNT2, ART5, ARTN, ASNS, ASPHD1, ASPNAT, ASS1, ASTN1, ATCAY, ATP10A, ATP1A2, ATP1A3, ATP1B2, ATP2A3, ATP2C2, ATP5MF-PTCD1, ATP8A2, ATRNL1, ATXN7L1, AURKC, AVPI1, B3GALT1, B3GALT5, B3GAT1, B3GNT7, B4GALNT4, BAIAP2L1, BAIAP2L2, BARX1, BCAM, BCL11B, BCL2L14, BDH1, BDNF, BEND3, BEST2, BEX1, BEX2, BEX5, BICDL1, BICDL2, BMP7, BMPR1A, BRSK1, BRSK2, BSN, BSPRY, BST2, BTBD17, C10orf105, C14orf132, C1QL1, C1R, C1S, C1orf116, C3, C3orf52, C3orf80, C6orf132, C6orf141, C8orf44-SGK3, CA11, CA12, CA14, CA7, CACNA1A, CACNA1B, CACNA1E, CACNA1H, CACNA2D2, CACNA2D3, CACNB4, CACNG7, CADM2, CADM3, CADPS, CALB1, CALB2, CALCB, CALCR, CALN1, CAMK2N2, CAMKV, CAMSAP3, CAPN13, CAPN6, CARD11, CARMIL1, CARMIL3, CASQ1, CBLC, CBR1, CBS, CCDC136, CCDC141, CCDC144A, CCDC169-SOHLH2, CCDC184, CCDC8, CCDC88B, CCKBR, CCL26, CCNB1IP1, CCND2, CCNE1, CD177, CD200, CD24, CD4, CD74, CD83, CDC50B, CDCA7L, CDH1, CDH3, CDH4, CDK14, CDK18, CDO1, CDS1, CDX4, CECR2, CELF5, CELSR1, CELSR2, CFAP95, CGN, CHDH, CHGA, CHGB, CHPF, CHRDL1, CHRNA3, CHRNA4, CHRNA9, CHRNB2, CHST13, CHST4, CHST8, CHST9, CIB2, CILP2, CKB, CKMT1A, CKMT1B, CKMT2, CLC, CLCN1, CLDN1, CLDN10, CLDN19, CLDN3, CLDN4, CLDN6, CLIC6, CLMP, CLU, CMTM4, CNIH2, CNKSR1, CNKSR2, CNMD, CNTN1, CNTN2, CNTNAP2, COBL, COCH, COL14A1, COL16A1, COL22A1, COL23A1, COL26A1, COL2A1, COL6A3, COL8A2, COL9A1, COL9A3, COLGALT2, CORO1A, CORO2A, CP, CPEB1, CPLX2, CPNE7, CPNE9, CPZ, CR2, CRABP1, CRABP2, CRB2, CRB3, CRIP3, CRIPTO, CRISPLD2, CRLF1, CRYAB, CRYBB1, CRYBG2, CRYGD, CRYM, CSF2RA, CSPG5, CST1, CTAGE4, CTCFL, CTNNA2, CTNND2, CTSV, CTTNBP2, CUX2, CUZD1, CXADR, CXCL12, CXCL14, CXCL5, CXCL6, CXCR2, CYB5R2, CYP26A1, CYP27B1, CYP4X1, DAAM2, DAB1, DACT2, DAZL, DBP, DCAF12L1, DCX, DDR1, DDX25, DENND1C, DES, DGKK, DHRS3, DIRAS1, DLEU7, DLG2, DLG3, DLG5, DLGAP1, DLGAP3, DLL3, DMKN, DNAAF4, DNAH11, DNAL1, DNER, DNM1, DNMT3B, DOCK2, DPEP1, DPEP3, DPF1, DPP10, DPP6, DPPA2, DPPA4, DPYSL3, DPYSL5, DRAXIN, DSC3, DSCC1, DSEL, DSG2, DTNB, DTX3, DUSP16, DUSP2, DUSP26, DYDC2, E2F2, ECEL1, ECRG4, EDARADD, EDNRB, EEF1A2, EFHC2, EFHD1, EFNB3, EFS, ELF3, ELN, EMB, EMILIN3, EMX1, ENHO, ENO3, ENPP5, ENTPD2, EPB41L4B, EPCAM, EPHA1, EPHA8, EPHB6, EPHX1, EPHX2, EPHX3, EPN3, EPPK1, EPS8L1, ERBB2, ERBB3, ERVMER34-1, ESPN, ESPNL, ESRP1, ESRP2, ESYT3, ETNK2, EXOSC5, F13A1, FAAH2, FABP6, FABP7, FAM110C, FAM124A, FAM131B, FAM149A, FAM156B, FAM169A, FAM241B, FAT1, FAT3, FAXC, FBLN2, FBN3, FBP1, FBXL16, FBXO2, FBXO41, FCGBP, FCRL5, FERMT1, FEZF1, FGF11, FGF19, FGF8, FGFR2, FGFR3, FGFR4, FHDC1, FHIP1A, FHL1, FHL2, FNDC10, FOXA3, FOXB1, FOXD3, FOXH1, FOXI3, FOXJ1, FRAS1, FREM2, FST, FSTL4, FUT9, FXYD7, FZD2, FZD5, FZD7, GABRA1, GABRA3, GABRA5, GABRB3, GABRP, GABRQ, GADD45G, GAL, GAL3ST1, GAL3ST3, GALNT12, GALNT16, GALNT17, GALNT3, GAREM1, GAREM2, GARIN5A, GAS6, GAS7, GASK1A, GATM, GCK, GDAP1L1, GDF3, GDPD2, GFPT2, GFRA2, GJA3, GJC3, GLB1L2, GLB1L3, GLDC, GLI1, GLI2, GLS2, GLT1D1, GLT8D2, GLYATL1, GNAL, GNAO1, GNAZ, GNG4, GOLGA6A, GOLGA6B, GOLGA6C, GOLGA6D, GOLT1A, GPC2, GPC3, GPC4, GPC6, GPM6A, GPM6B, GPR153, GPR160, GPR176, GPR19, GPR27, GPR63, GPR75-ASB3, GPRIN2, GPT2, GPX3, GRB7, GRHL2, GRIA3, GRIA4, GRID2, GRIK2, GRIK3, GRIK5, GRIN2A, GRIP1, GRIP2, GRK3, GRM2, GRM4, GRPR, GRTP1, GUCA1A, GUCY2C, GYG2, H2BC9, H4C12, HAPLN3, HAPLN4, HAS2, HAS3, HCN4, HDDC2, HECW1, HERC5, HES3, HESX1, HEYL, HHLA1, HHLA2, HLA-DOA, HLA-DQB1, HLA-DRA, HMCN1, HMX2, HOMER2, HOOK1, HPCAL4, HPDL, HPN, HRC, HRH2, HRH3, HS3ST2, HS3ST4, HSD11B2, HSD17B6, HTR1A, HTR3A, HTR7, HUNK, HYDIN, ID4, IDO1, IFI30, IFITM1, IFNLR1, IGDCC3, IGDCC4, IGFBPL1, IGLON5, IGSF1, IGSF10, IGSF21, IGSF3, IGSF5, IGSF9, IGSF9B, IL17RD, IL34, IMPA2, INA, INAVA, INHBE, INPP5J, INSR, IQSEC2, IRF2BPL, IRF4, IRS1, IRS4, IRX2, IRX4, ITGA2B, ITGA7, ITIH5, JADE1, JAKMIP2, JAM2, JARID2, JMJD7-PLA2G4B, JPH3, JPH4, KBTBD8, KCNE5, KCNG3, KCNH2, KCNK1, KCNK10, KCNK12, KCNK5, KCNN1, KCNQ2, KCNQ3, KCNS1, KCNS3, KCNT2, KCTD14, KCTD8, KDF1, KHDRBS2, KIF12, KIF1A, KIF21A, KIF5A, KIF5C, KIRREL2, KLF15, KLHDC7A, KLHDC8A, KLHL23, KLK8, KLKB1, KLRG2, KNDC1, KREMEN2, KRT7, KRTCAP3, L1CAM, L1TD1, LAD1, LAMA1, LAMC3, LAMP5, LARGE1, LARGE2, LARP7, LCK, LDHD, LEFTY1, LEFTY2, LGALS3BP, LGR4, LHFPL4, LIF, LIN28A, LINGO1, LMO3, LOXL3, LPAR3, LRAT, LRFN2, LRGUK, LRIG1, LRP1, LRP2, LRP3, LRP5, LRRC1, LRRN1, LRRN2, LRRTM3, LRRTM4, LSR, LYPD3, M1AP, MACC1, MAD2L2, MAGEA4, MAGI2, MAL2, MANEAL, MAOB, MAP3K9, MAP7, MAP9, MAPK4, MARVELD2, MARVELD3, MAT1A, MATK, MATN2, MATN3, MATN4, MBP, MCF2L, MCOLN3, MED12L, MEGF10, MEST, MFAP4, MFGE8, MFSD2A, MGAT3, MID1IP1, MKX, MLPH, MMP23B, MMP25, MPP2, MPV17L, MRGPRF, MSC, MSI1, MT1F, MT1G, MT1H, MT1X, MTARC1, MX2, MXRA8, MYBPC2, MYCN, MYH14, MYH2, MYL11, MYO3A, MYOCD, MYOZ1, NALCN, NALF2, NANOG, NAP1L2, NAP1L3, NCAN, NEB, NECAB2, NEFM, NEGR1, NELL2, NFASC, NHS, NKAIN1, NKAIN4, NKD2, NKX1-2, NLGN1, NLGN3, NLGN4X, NLRP2, NME1-NME2, NMRK2, NMU, NODAL, NOS1AP, NPAS1, NPHS1, NPTX1, NPTX2, NPW, NPY1R, NQO2, NR4A1, NR6A1, NREP, NRK, NRN1L, NRXN1, NRXN2, NRXN3, NSG1, NT5M, NTN1, NTRK3, NTS, NUP210, NUTM1, NXPH4, OBSCN, OBSL1, OCLN, OGDHL, OLFM1, OLFM2, OLFML2B, OPTC, OR52A1, ORC1, OTULINL, OTX2, OVOL1, OVOL2, P2RX5, PACSIN1, PADI2, PADI3, PAH, PAIP2B, PAK1, PAK6, PALM2AKAP2, PALM3, PANX2, PAQR5, PAQR9, PARM1, PARP8, PATJ, PCBP3, PCDH11X, PCDH18, PCED1B, PCK2, PCNX2, PCOLCE, PCOLCE2, PCSK1N, PCSK9, PCYT1B, PDCD1, PDE9A, PDPN, PDZD4, PDZRN3, PEG3, PGBD5, PHC1, PHF21B, PHGDH, PHYHIP, PIANP, PIK3R5, PIM1, PIM2, PIP4K2C, PIP5K1B, PIP5KL1, PIPOX, PIWIL2, PKDCC, PKP1, PKP3, PLA2G4C, PLAC9, PLBD1, PLCH1, PLEKHA4, PLEKHA7, PLEKHG4B, PLEKHG6, PLEKHH1, PLP1, PLPP2, PLPPR3, PLPPR4, PLPPR5, PLS1, PLTP, PLXDC2, PMAIP1, PMEL, PNMA2, PNMA3, PNMA6A, PNPLA5, PODXL2, POLR3G, POU3F1, POU5F1, PPFIBP2, PPL, PPM1E, PPM1H, PPM1J, PPM1N, PPP1R14A, PPP1R17, PPP1R1A, PPP1R1B, PPP2R2B, PPP2R2C, PPP4R4, PRDM14, PRELP, PRIM1, PRIMA1, PRKAA2, PRKCB, PRKCG, PRKCQ, PRKCZ, PRKG1, PRODH, PROM1, PROM2, PRRT3, PRSS12, PRSS8, PSAT1, PSD, PTGIS, PTN, PTPN3, PTPN5, PTPN6, PTPRD, PTPRJ, PTPRS, PTPRT, PTPRZ1, PXYLP1, PYGM, RAB11FIP1, RAB11FIP4, RAB17, RAB20, RAB25, RAB34, RAB39A, RAB39B, RAP1GAP, RAP1GAP2, RARRES2, RASAL1, RASD2, RASEF, RASL10B, RASL11B, RASL12, RBFOX3, RBM11, RBM47, RBP1, RBPJL, RCOR2, RDH12, REM2, RET, RFLNA, RGL3, RGMA, RGS16, RGS7, RGS9, RHBDL3, RHOD, RHPN2, RIC3, RIMKLA, RIMS3, RIMS4, RIPK4, RIPOR2, RND2, RND3, RNF112, RNF150, RNF157, RNF175, ROR1, ROR2, RORB, RPRM, RPRML, RRAGD, RSPO4, RTN4RL2, RTP1, RUBCNL, RUNDC3A, RYR1, S100A14, S1PR5, SACK1E, SACK1F, SACK1G, SACK1H, SALL1, SALL2, SALL3, SALL4, SBK1, SCG3, SCG5, SCGB3A2, SCN4A, SCN5A, SCNN1A, SDC1, SDC2, SDC4, SDK1, SDK2, SDR42E1, SEC14L5, SELENOV, SEMA3A, SEMA4B, SEMA4D, SEMA5B, SEMG1, SEPHS1, SEPTIN3, SEPTIN4, SERPINF1, SEZ6, SEZ6L2, SFMBT1, SFN, SFRP2, SFRP5, SFTPB, SH2D3A, SH2D4A, SH2D5, SH3GL2, SH3GL3, SHANK2, SHF, SHISA2, SHISA3, SHISA6, SHISAL1, SHISAL2B, SHROOM3, SINHCAF, SIPA1L1, SIT1, SIX4, SKIL, SLA, SLC12A1, SLC12A8, SLC13A3, SLC13A4, SLC13A5, SLC15A3, SLC16A10, SLC16A14, SLC16A2, SLC1A1, SLC1A3, SLC1A6, SLC22A31, SLC24A2, SLC24A3, SLC27A2, SLC27A6, SLC30A2, SLC30A3, SLC34A2, SLC35D3, SLC37A1, SLC37A2, SLC38A4, SLC38A5, SLC39A4, SLC3A2, SLC43A1, SLC4A3, SLC51A, SLC52A3, SLC6A15, SLC6A3, SLC6A8, SLC6A9, SLC7A10, SLC7A3, SLC7A5, SLC7A8, SLC8A2, SLCO5A1, SLITRK1, SLITRK3, SLITRK5, SMAD7, SMIM24, SMN1, SMO, SMOC1, SMOC2, SMPDL3B, SNRPN, SNTB1, SNTG2, SNURF, SOCS2, SORCS1, SORCS3, SORL1, SOX15, SOX2, SOX3, SP8, SPATA16, SPDYE6, SPEG, SPIB, SPIN2A, SPINT1, SPINT2, SPMIP5, SPOCK1, SPON1, SPSB4, SPTSSB, SRRM3, SSC4D, ST14, ST6GAL2, ST6GALNAC5, ST8SIA3, STAC2, STAMBPL1, STC2, STK26, STK33, STMN3, STOX1, STOX2, STRA6, STRBP, STX1B, STXBP6, SULT4A1, SUSD3, SUSD4, SYK, SYN1, SYN2, SYN3, SYNDIG1, SYNDIG1L, SYNE4, SYNGR1, SYNGR3, SYP, SYPL2, SYT12, SYT13, SYT2, SYT3, SYT4, SYT6, SYT7, SYTL2, TAC3, TACR3, TAF4B, TAFA4, TAFA5, TAGLN, TAGLN3, TBL1Y, TC2N, TCEAL2, TCERG1L, TCL1A, TCL1B, TDRP, TEAD3, TENM1, TENM2, TENT5B, TERF1, TERT, TESC, TESMIN, TET1, TEX15, TFCP2L1, TFDP2, THBS2, THBS4, TIMP4, TJP3, TLCD1, TLCD3B, TLR3, TM6SF2, TMC5, TMEM108, TMEM125, TMEM132B, TMEM132C, TMEM132D, TMEM132E, TMEM151B, TMEM191B, TMEM198, TMEM200C, TMEM26, TMEM59L, TMEM63C, TMEM92, TMPRSS2, TMSB15A, TMT1A, TMT1B, TMTC1, TNFRSF8, TNFSF11, TNK1, TNNC1, TNNC2, TNNI3, TNNT1, TNNT2, TOM1L1, TOX, TOX3, TPD52, TRABD2A, TRDN, TRHDE, TRIB2, TRIL, TRIM36, TRIM54, TRIM71, TRIML2, TRPC4, TRPM3, TSPAN33, TSPAN7, TSPOAP1, TTC39C, TTLL6, TTYH1, TTYH2, TUB, TUBB4A, TULP1, UCMA, UGP2, UGT3A1, UGT3A2, UGT8, UNC13A, UNC5A, UNC5D, UNG, USH1G, USP43, USP44, UST, UTF1, VANGL2, VASH2, VASN, VCAN, VEGFA, VENTX, VGF, VGLL3, VIL1, VIPR1, VLDLR, VRTN, VSIG10L, VSNL1, VWA1, VWC2, VWDE, WASF3, WDR72, WFDC2, WFIKKN1, WIF1, WIPF3, WNK2, WNT5B, WSCD2, WWC1, XK, XKR7, YBX2, ZBTB12, ZBTB3, ZBTB44, ZBTB8B, ZDHHC19, ZDHHC22, ZDHHC23, ZFP42, ZFR2, ZIC2, ZIC3, ZIC5, ZMAT4, ZNF114, ZNF239, ZNF385B, ZNF385C, ZNF385D, ZNF397, ZNF485, ZNF488, ZNF551, ZNF572, ZNF589, ZNF648, ZNF649, ZNF80, ZNF853, ZNF90, ZP3, ZSCAN10, ZSWIM5
